Source: Rummagene, which extracts columns of genes from supplementary tables. Genes are given as human symbols even where the study used another organism, and not in the table's order.

Genes (18): AKAP9, MUC16, SPEN, PTEN, FLG, FBN2, LYST, ANK3, ADGRV1, MTOR, KDM5C, RP1, TTN, BAP1, SETD2, VHL, ATM, PBRM1
Column: main.nxml--Gene
Caption: less frequently observed in the C1 subtype than in the C2 and C3 subtypes (**Table 2**)  Mutation frequency in different radiomic subtypesVHLPBRM1TTNBAP1KDM5CMTORAKAP9MUC16ADGRV1PTENSETD2ANK3ATMFBN2FLGLYSTRP1SPEN

Paper: PMC8065300
